Source: Rummagene, which extracts columns of genes from supplementary tables. Genes are given as human symbols even where the study used another organism, and not in the table's order.

Genes (30): ACTR3B, ADAP1, ADARB2, C1GALT1, CAMK1D, CDKN2A, CDKN2B, CHIC2, COMMD3, EGFR, ELAVL2, FBXL18, GAD2, GNA12, IFNA1, IFNA14, IFNA21, LANCL2, MAD1L1, MGAM, MINDY3, MLLT10, MOB3B, MRM2, MTAP, NDN, ODAD2, PDGFRA, SEC61G, WIPI2
Column: msb201117.nxml--Symbol
Caption: contains a number of copy number-altered genes that control multiple downstream genes (Figure 3A, **Table I**)  Hubs in the CNA-driven glioblastoma network model–based on 10 672 genes and 186 patientsEGFRCDKN2BCDKN2AMTAPSEC61GPDGFRAIFNA1COMMD3CHIC2GAD2IFNA14C10orf97MLLT10PPYR1WIPI2NDNADARB2ELAVL2GNA12ARMC4IFNA21LANCL2MAD1L1MGAMMOBKL2BACTR3BC1GALT1CAMK1DCENTA1FBXL18FTSJ2

Paper: PMC3101951
